Gene lists read by software from the paper's tables and supplementary files (Rummagene). Names were converted to human gene symbols, whatever the organism studied; row order is not kept.

Genes (312): AHR AIRE ALX1 ARNT ARNT2 ATF1 ATF2 ATF3 ATOH1 BACH1 BARX2 BATF BCL6 BMAL1 BRCA1 CDC5L CDX1 CDX2 CDX4 CEBPA CEBPB CEBPD CEBPE CEBPG CEBPZ CREB1 CREM CRX CSTA CTCF CUX1 CXXC1 DBP DDIT3 DLX2 DLX3 E2F1 E2F2 E2F3 E2F4 E2F5 E2F6 E2F7 E4F1 EBF1 EGR1 EGR2 EGR3 EGR4 EHF ELF1 ELF2 ELF3 ELF5 ELK1 ELK3 ELK4 EPAS1 ERG ESR1 ESR2 ESRRA ESRRB ESRRG ETS1 ETS2 ETV4 ETV5 EVX1 EVX2 FEV FLI1 FOS FOSB FOSL1 FOSL2 FOXA1 FOXA2 FOXA3 FOXC1 FOXC2 FOXD1 FOXD3 FOXF1 FOXF2 FOXI1 FOXJ2 FOXJ3 FOXM1 FOXO1 FOXO3 FOXO4 FOXP2 FOXP3 FOXQ1 FUBP1 GABPA GATA1 GATA2 GATA3 GATA4 GATA5 GATA6 GCM1 GFI1 GFI1B GLI1 GLI2 GLI3 GLIS3 HAND1 HBP1 HES1 HESX1 HEY2 HIC1 HIF1A HINFP HLF HLTF HMGA1 HMGA2 HNF1A HNF1B HNF4A HNF4G HSF1 HSF2 IKZF1 INSM1 IRF1 IRF2 IRF3 IRF4 IRF5 IRF7 IRF8 IRF9 ISL1 JUN JUNB JUND KLF1 KLF15 KLF3 KLF4 KLF6 KLF8 LEF1 LHX2 LHX3 MAF MAFA MAFB MAFG MAFK MAX MAZ MBD2 MECOM MECP2 MEF2A MEF2C MEF2D MEIS1 MEIS2 MITF MSX2 MTF1 MXI1 MYB MYC MYCN MYF6 MYOD1 MYOG NANOG NFAT5 NFE2 NFIA NFIL3 NFKB1 NFKB2 NFYA NFYB NFYC NOBOX NR0B1 NR1D1 NR1H2 NR1H4 NR1I2 NR1I3 NR2C1 NR2C2 NR2E3 NR2F6 NR3C1 NR3C2 NR4A1 NR4A2 NR4A3 NR5A2 NR6A1 NRF1 OLIG2 ONECUT1 OTX1 OTX2 OVOL1 PAX2 PAX5 PAX6 PAX8 PBX1 PBX2 PBX3 PDX1 PITX2 PLAG1 PPARA PPARD PPARG PRDM1 PROP1 PRRX1 PRRX2 PTF1A PURA RARA RARB RARG RBPJ REL RELB REST RFX1 RFX2 RFX3 RORA RORC RREB1 RUNX1 RUNX2 RUNX3 RXRA RXRB RXRG SMAD1 SMAD2 SMAD3 SMAD4 SNAI1 SNAI2 SOX10 SOX13 SOX15 SOX17 SOX18 SOX2 SOX3 SOX4 SOX5 SOX9 SP1 SP2 SP3 SP4 SPI1 SPIB SPZ1 SRF SRY STAT1 STAT2 STAT3 STAT4 STAT6 TAL1 TBP TBX2 TBX20 TBX3 TBX5 TCF12 TCF4 TCF7 TEAD1 TEAD3 TEAD4 TEF TFCP2 TFDP1 TFE3 TFEB TGIF1 TLX1 TP53 TP73 USF1 USF2 VDR VSX2 WT1 XBP1 ZBTB6 ZEB1 ZFHX3 ZFX ZIC1 ZIC2 ZIC3
Column: mmc4.xlsx-Auwerx_diff_enrichment-TF; mmc4.xlsx-Brunet_diff_enrichment-TF
Caption: in each of the layers using the HOCOMOCO-v10 motif database (STAR Methods; Figure 4A; **Table S3**)  Table S3. Transcription Factor Motif Differential Enrichment Results, Related to Figure 4Transcription factor motif differential enrichment results. All motif results are reported with no thresholds. The logDiffEnrichment column is calculated as the log base 10 of the absolute value of differential enrichment multiplied by the sign of DiffEnrichment (i.e., log10(abs(DiffEnrichment))∗sign(DiffEnrichment))

Genes (450): AHR AIRE ALX1 ALX3 ALX4 ARNT ARNT2 ARX ASCL2 ATF1 ATF2 ATF3 ATF6 ATF7 ATOH1 BACH1 BARX1 BARX2 BATF BATF3 BCL6 BCL6B BMAL1 BPTF BRCA1 CDC5L CDX1 CDX2 CEBPA CEBPB CEBPD CEBPE CEBPG CEBPZ CENPB CLOCK CPEB1 CREB1 CREB3 CREB5 CREM CRX CSTA CTCF CTCFL CUX1 CUX2 CXXC1 DBP DDIT3 DLX1 DLX2 DLX3 DLX4 DLX5 DLX6 DMBX1 DPRX DRGX DUXA E2F1 E2F2 E2F3 E2F4 E2F5 E2F6 E2F7 E2F8 E4F1 EBF1 EGR1 EGR2 EGR3 EGR4 EHF ELF1 ELF2 ELF3 ELF5 ELK1 ELK3 ELK4 EMX1 EMX2 EOMES EPAS1 ERF ERG ESR1 ESR2 ESRRA ESRRB ESRRG ESX1 ETS1 ETS2 ETV1 ETV2 ETV3 ETV4 ETV5 ETV6 ETV7 EVX1 EVX2 FEV FIGLA FLI1 FOS FOSB FOSL1 FOSL2 FOXA1 FOXA2 FOXA3 FOXB1 FOXC1 FOXC2 FOXD1 FOXD2 FOXD3 FOXF1 FOXF2 FOXG1 FOXH1 FOXI1 FOXJ2 FOXJ3 FOXK1 FOXL1 FOXM1 FOXO1 FOXO3 FOXO4 FOXO6 FOXP2 FOXP3 FOXQ1 FUBP1 GABPA GATA1 GATA2 GATA3 GATA4 GATA5 GATA6 GBX1 GBX2 GCM1 GCM2 GFI1 GFI1B GLI1 GLI2 GLI3 GLIS1 GLIS2 GLIS3 GMEB2 GRHL1 GSC GSC2 GSX1 GSX2 HAND1 HBP1 HES1 HES5 HES7 HESX1 HEY1 HEY2 HIC1 HIC2 HIF1A HINFP HLF HLTF HMGA1 HMGA2 HMX1 HMX2 HMX3 HNF1A HNF1B HNF4A HNF4G HOMEZ HSF1 HSF2 HSF4 HSFY1 ID4 IKZF1 INSM1 IRF1 IRF2 IRF3 IRF4 IRF5 IRF7 IRF8 IRF9 IRX2 IRX3 ISL1 ISL2 ISX JDP2 JUN JUNB JUND KLF1 KLF12 KLF13 KLF14 KLF15 KLF16 KLF3 KLF4 KLF6 KLF8 LBX2 LEF1 LHX2 LHX3 LHX4 LHX6 LHX8 LHX9 LMX1A LMX1B MAF MAFA MAFB MAFF MAFG MAFK MAX MAZ MBD2 MECOM MECP2 MEF2A MEF2B MEF2C MEF2D MEIS1 MEIS2 MEIS3 MEOX1 MEOX2 MESP1 MITF MIXL1 MLX MNT MNX1 MSX1 MSX2 MTF1 MYB MYC MYCN MYF6 MYOD1 MYOG MZF1 NANOG NEUROG2 NFAT5 NFE2 NFIA NFIC NFIL3 NFKB1 NFKB2 NFYA NFYB NFYC NOBOX NOTO NR0B1 NR1D1 NR1H2 NR1H4 NR1I2 NR1I3 NR2C1 NR2C2 NR2E1 NR2E3 NR2F6 NR3C1 NR3C2 NR4A1 NR4A2 NR4A3 NR5A2 NR6A1 NRF1 NRL OLIG1 OLIG2 OLIG3 ONECUT1 OTX1 OTX2 OVOL1 PAX1 PAX2 PAX3 PAX4 PAX5 PAX6 PAX7 PAX8 PBX1 PBX2 PBX3 PDX1 PITX1 PITX2 PITX3 PLAG1 PPARA PPARD PPARG PRDM1 PRDM4 PROP1 PROX1 PRRX1 PRRX2 PTF1A PURA RARA RARB RARG RAX RAX2 RBPJ REL RELB REST RFX1 RFX2 RFX3 RFX4 RFX5 RORA RORC RREB1 RUNX1 RUNX2 RUNX3 RXRA RXRB RXRG SCRT1 SCRT2 SHOX SHOX2 SMAD1 SMAD2 SMAD3 SMAD4 SNAI1 SNAI2 SOX1 SOX10 SOX11 SOX13 SOX15 SOX17 SOX18 SOX2 SOX21 SOX3 SOX4 SOX5 SOX7 SOX8 SOX9 SP1 SP2 SP3 SP4 SPDEF SPI1 SPIB SPIC SPZ1 SRF SRY STAT1 STAT2 STAT3 STAT4 STAT6 TAL1 TBP TBR1 TBX1 TBX15 TBX19 TBX2 TBX20 TBX21 TBX3 TBX4 TBX5 TCF12 TCF4 TCF7 TEAD1 TEAD3 TEAD4 TEF TFAP4 TFCP2 TFDP1 TFE3 TFEB TGIF1 TGIF2 THAP1 TLX1 TP53 TP73 USF1 USF2 VAX1 VAX2 VDR VENTX VSX1 VSX2 WT1 XBP1 ZBED1 ZBTB4 ZBTB6 ZEB1 ZFHX3 ZFX ZIC1 ZIC2 ZIC3 ZIC4
Column: mmc4.xlsx-GTEx_diff_enrichment-TF

Genes (20): BBC3 CACNA2D2 CIRBP COL6A1 CORO2B CXXC1 EBF1 ETS2 HIC1 IKZF1 JAG2 MDK MECP2 MICALL2 PEDS1 PRR7 ZIC1 ZIC2 ZIC3 ZNF518B
Column: mmc5.xlsx-Tested_exposures-TF
Caption: p < 0.05, with the strongest being in the liver (Figure 6B; Figure S6; **Table S4**)  Table S4. Mendelian Randomization Input Data and Results, Related to Figure 6Data and results of the Mendelian randomization analysis on top transcription factors and targets in three human tissues

Genes (23): BBC3 CACNA2D2 CIRBP COL6A1 CORO2B CXXC1 EBF1 ETS2 HIC1 IKZF1 JAG2 MDK MECP2 MICALL2 PEDS1 PRR7 SREBF1 SREBF2 ZBTB7A ZIC1 ZIC2 ZIC3 ZNF518B
Column: mmc5.xlsx-Tested_exposures-SYMBOL_GTEX

Paper: PMC7527782
